Paper: PMC12789724
Gene lists read by software from the paper's tables and supplementary files (Rummagene). Names were converted to human gene symbols, whatever the organism studied; row order is not kept.

Column: mmc1.docx-2-Primer
Genes (10): ALDH1A3 CBR1 CBR3 CCL25 CCR9 CYP1A1 GSTK1 GSTT1 HSD11B1 IL6
